Paper: PMC11960223
Gene lists read by software from the paper's tables and supplementary files (Rummagene). Names were converted to human gene symbols, whatever the organism studied; row order is not kept.

Column: 42494_2023_Article_125.nxml-Table_2-SNP
Genes (9): NSMCE2 MYO10 ADGRL3 PCDH7 KLRC4 RPH3A CKAP5 KRTAP8-1 MAST4
